Paper: PMC9327246
Source: Rummagene, which extracts columns of genes from supplementary tables. Genes are given as human symbols even where the study used another organism, and not in the table's order.

Column: 11658_2022_Article_362.nxml--Name
Caption: then transformed to cDNA. The following were the RT-PCR reaction conditions: 95 °C for **1**  Primer sequences for real-time PCR assaysGAPDHABCB1CCNA2cyclinD3CDK2CDK6p21p27BaxBcl-2Caspase-3
Genes (7): ABCB1 BCL2 CCNA2 CDK2 CDK6 GAPDH TCEAL1
